Paper: PMC7932985
Gene lists read by software from the paper's tables and supplementary files (Rummagene). Names were converted to human gene symbols, whatever the organism studied; row order is not kept.

Column: 12035_2020_Article_2206.nxml--Regulated_genes
Caption: controlling glutamate receptors and calcium channels can be promising therapeutic approaches in IS (Table **1**)  Studies evaluating lncRNAs as a potential novel therapeutics in ischemic strokeNR3C2AQP4/Rock2BimSIRT1SNHG12AIM2DUSP5GATA3SOX6ATG7Nck1 (but not enough evidence to prove this)MALAT1CAMK2DMAP4K4TUG1PDCD4DAPK1VEGFVEGFAULK2Beclin1
Genes (15): AIM2 AQP4 ATG7 CAMK2D DAPK1 DUSP5 GATA3 MAP4K4 NR3C2 PDCD4 SIRT1 SOX6 TUG1 ULK2 VEGFA
